Paper: PMC11950375 (part 2 of 2)
Source: Rummagene, which extracts columns of genes from supplementary tables. Genes are given as human symbols even where the study used another organism, and not in the table's order.

Column: 41598_2025_94053_MOESM1_ESM.xlsx-S19-Table_S19_Results_of_Bayesian_colocalization_analysis_of_MR_positive_proteins_in_plasma_proteins_and_rheumatoid_arthritis
Genes (266): SELE, MLN, HDGF, TIPE2, BRSK2, PRSS8, RABEP1, CHI3L2, PILRA, CD300LG, SUSD4, CTSD, TYRO3, SEMA4D, HEBP1, TCEA2, CHIT1, GUK1, CD48, ITIH1, MGLL, AP2A2, GRAP2, PDE4A, AXL, IGSF21, PTPRJ, RARRES1, FGF21, NSFL1C, IL10, ST13, YOD1, CCL4, C3, INSL5, ICAM3, AHSG, CASP3, B3GALT6, CD248, LAMA4, GCKR, CBL, ALDH2, HBQ1, THBS1, HMBS, PDLIM1, ELN, ADH1C, SOD2, ACADVL, PROK2, TGFBR3, OPLAH, NFE2, SLC16A1, PMM1, CD40, EPO, EPHA5, TNF, GPC5, CCL19, GFRAL, LXN, NQO2, KL, SELPLG, MAPKAPK2, EFNA4, CCL21, UROD, AIF1, PPA2, TNFAIP3, IGFBP2, MMP13, RARRES2, DNAJC6, A4GNT, EPHA1, FAHD1, CCL26, CD72, C1QTNF5, GRAMD1C, CD70, CR2, APOBR, LSP1, NPDC1, PMEL, CTSS, RGMB, RET, TNFRSF14, PARK7, CD86, LAP3, RFESD, LAG3, ATP6V1G2, DLK2, ACP1, ITIH4, PSMB4, GPA33, CTSE, ITGA5, F11, METAP1D, ADAM15, EVI5, PADI4, PTPRR, FXN, TNFSF14, IL2RB, IL36R, IMMT, CEP43, PGLYRP3, TEF, CTF1, TGFB2, LUM, NTN1, CTSH, SPINT2, FCGR3B, FDX1, CHCHD10, FCGR2B, TIMP4, PTPRU, RELT, TREML2, ANGPTL1, AGER, STX4, NMI, ALB, SMOC1, REG1B, PLXNA1, GPT, IL10RB, GMPR2, STAMBP, SOST, VWA1, IDH1, PDCD1, ADAMTS13, FCRL2, MYDGF, IL6R, RPA2, HIBCH, NUDT2, CPTP, SEMA6A, CXCL12, CD164, TNFRSF4, EPHB6, CRAT, DPP4, CFL2, ARHGEF25, CHCHD6, F2, DEF6, ENPEP, B3GNT8, MSR1, PADI2, IL12RB1, LACRT, PHLDB1, CTHRC1, CPNE1, SERPINA1, B3GAT3, ZYX, ARPC1B, PPID, C1orf56, TFRC, EFNA1, ACOT13, CD300E, CD6, TDP1, QPCT, CCL16, KPNA2, CRYBB1, HADH, HCLS1, ATP5IF1, CSK, JUND, BAG3, MTHFD1, CALB1, ARG2, CX3CL1, DLL4, IRF3, SERPINB4, MEP1A, ENDOU, TARBP2, GBP4, RNASET2, NT5E, PGP, GOT1, SERPINB1, HS6ST1, APOE, CDKN1A, GHR, ATRN, CCN1, ACRBP, IL1RN, CDSN, ADAMTS8, TNFRSF9, PCOLCE, MCEMP1, SPRED2, BCL2L15, LIFR, ENPP6, OAF, FCRL1, TAGLN2, MPO, ACRV1, PFKFB2, SUB1, COMMD1, HSPB6, ATXN2L, USP8, NMB, LRP4, CPLX1, C1QTNF6, MMP9, REXO2, MXRA8, PTHLH, ECE1, COL6A2, FCRL4, PAICS, TGFBI, THBS3, RIPK2, KLKB1

Column: 41598_2025_94053_MOESM1_ESM.xlsx-S20-Table_S20_Results_of_Bayesian_colocalization_analysis_of_MR_positive_proteins_in_plasma_proteins_and_seropositive_rheumatoid_arthritis
Genes (280): IDH1, CD79B, PFKFB2, CCL16, PTPRR, PMM1, STAMBP, GBP2, LAMA4, ENO2, CXCL9, SCGN, GIP, FKBPL, LGR5, WWOX, ECE1, C1QTNF6, MCEMP1, CTSS, DNMBP, AMN, LRP4, COL6A3, ATRN, ROBO1, SERPINA1, MAPK13, ICAM3, SLC16A1, AXL, CYTL1, SELENOP, DOK2, DTX3L, PDE5A, CX3CL1, CD40, GLB1, OXT, RFESD, GRAP2, NT5E, THBS3, TOR1AIP1, EPHA4, FDX1, OPLAH, SMOC1, PTPRJ, RPA2, QPCT, FGF21, ANGPTL1, AIF1, PSMB4, SPINT1, CTF1, ARHGAP25, C7, STX4, ELOA, ADAMTS8, TIMP4, TREML2, CD7, TAGLN2, MXRA8, MINK1, FCGR2B, FCGR3B, GRAMD1C, CHI3L2, SELE, CFHR5, CD70, TNFRSF9, SEZ6L, EPHA1, PAICS, PMVK, GPA33, QPCTL, ATP5IF1, GLO1, PCSK9, CD48, IFNAR1, MGLL, C1QTNF5, CCL4, RRM2B, TNF, TEF, SH3BGRL2, PRDX3, CD72, ACADVL, CTHRC1, FCGR2A, PDE4A, SPRED2, SH2B3, SEMA3G, IFI16, IL1RN, HMBS, MDK, IMMT, TFRC, AP2A2, ZG16B, PEAR1, BRSK2, EPHA5, TP53, NUCB2, CPQ, SERPINB1, GMPR2, CSF2, JUND, CPLX1, DBNL, CSK, PLA2R1, KL, UAP1, IL1R1, OLFML3, TPI1, MDH1, F2, NFKBIE, AHSG, IL36R, ATP6V1G2, LXN, FCRL3, CDKN1A, CD86, MSR1, PCOLCE, PF4, SPAG1, HADH, DNPEP, CDH5, NADK, ADAM15, ITIH1, LSP1, PMEL, PKLR, GHR, PARK7, TGFB2, PAWR, CP, VAV3, NT5C3A, ULK3, OAF, PBXIP1, BCL2L15, GMDS, RTN4IP1, AKR7A3, RABEP1, SEMA6A, FCRL1, HSPB6, IL6R, SORCS2, ARPC1B, MRC1, B4GALT7, C1RL, SERPINB4, KPNA2, CIAPIN1, PPID, DTNB, SUB1, IL10, IL2RB, ISOC1, PADI4, YOD1, AGER, CEBPB, TNFRSF11B, PTPRU, CASP3, GLRX3, OSMR, TCEA2, IL10RB, SERPINA12, RAB31, TNFAIP3, KIAA0319, CBL, SHBG, SLC39A5, FCRL2, POMGNT2, GPC5, THBS1, CCL19, IL17C, PTK7, RIPK2, MEP1A, TNFRSF6B, CPTP, MMP13, ZYX, TNFSF14, HPCAL1, FCGR3A, PADI2, PILRA, C5, EVI5, CD14, CEP43, IL36A, TGFBI, TNFRSF14, DNAJC6, PHLDB1, COL28A1, CCL21, TNFAIP6, OSTN, ACOT13, CTSH, F3, NTN1, ACRBP, CCL5, MANSC4, CDSN, ST13, RNASE1, HIBCH, C3, UBE2L6, PSMD9, CD6, ADAMTS13, PROK2, TIPE2, RNASET2, ENTPD5, CCL22, BDNF, CHAD, EPO, ITGA5, TGFBR3, APOBR, SIRPG, TLR3, CA5A, PPA2, RET, PGLYRP3, FAHD1, REXO2, AMIGO1, TYRO3, GUK1, ARG2, SPINT2, IL15RA, CHCHD10, OSM, RARRES1

Column: 41598_2025_94053_MOESM1_ESM.xlsx-S21-Table_S21_Results_of_Bayesian_colocalization_analysis_of_MR_positive_proteins_in_plasma_proteins_and_seronegative_rheumatoid_arthritis
Genes (181): TPP1, MSMP, CEP43, BCL2L15, REEP4, ADAM22, SEMA4D, CTRC, DNAJA4, LSP1, PPME1, MCEMP1, CRABP2, TAGLN2, F11, CTRB2, CR2, COL1A1, CTSS, SNUPN, ADAMTS13, GDF15, PLIN3, FXN, C3, C1R, GXYLT1, FCRLB, CD40, GHR, ATP5IF1, SMARCA2, PDCD1, TNFSF10, TEF, NPDC1, CTSV, TNF, B3GNT8, LZTFL1, KL, CPA1, RILP, CAPS, CD55, IL19, CHIT1, IL12B, GPT, PTPRJ, AKR1C4, PFKFB2, NFE2, EBI3, IL6R, RARRES1, SOD2, SEMA6A, ANXA2, FKBP7, IL2RB, PADI4, TCTN3, ATXN2L, ARG2, PAICS, CXCL8, OAF, ACP1, HSPA13, SERPINF1, CBL, DLK2, MYDGF, IL12RB1, SHISA5, IRF3, PTPRR, APOBR, PCOLCE, REG3A, CRYBB1, ERBB3, GRN, MAN2B2, FCRL4, GFER, KLKB1, COMP, THBS1, PECR, MTHFD1, IL36R, ADA2, GFRA2, YOD1, BDNF, SERPINA1, VNN1, NCAN, BCAM, ALDH2, LRP4, PPID, GZMB, DLL4, RBP5, TNFRSF1A, TNFSF14, EPO, NDE1, AIF1, PPA2, AMN, CD300LG, TCEA2, GCKR, BAG3, PGLYRP3, MAP3K3, GDNF, AP2A2, KLK8, IL10, CDSN, CD36, GFRAL, UNC5D, CHI3L2, CASP10, FST, RNASET2, LY75, MDK, ACOT13, SMOC1, EPHB2, G3BP1, SERPINB1, CRAT, PGM2, PDLIM1, CCL19, FCRL1, PSMG4, TARBP2, BRSK2, ABO, DOK2, AHSG, IL1RN, PKD1, CSK, FCRL3, CA9, MAPKAPK2, CALCOCO1, SLC16A1, REG1B, PMEL, ST13, CPTP, CD164L2, LRRC32, IL7R, RFESD, TGFBI, LEAP2, DNAJC17, C4BPA, LACRT, F2, CD300E, C1orf56, SARS2, COMMD1, NLGN2, NSFL1C, NCAM2, PROK2, GNAS

Column: 41598_2025_94053_MOESM1_ESM.xlsx-S22-Table_S22_Results_of_Bayesian_colocalization_analysis_of_MR_positive_proteins_in_plasma_proteins_and_juvenile_rheumatoid_arthritis
Genes (138): PRKAR2A, UGT1A1, SIRPA, BTNL8, PSME2, MICALL2, EHBP1, CEACAM19, HS6ST1, STX4, TAGLN, BCL10, SPOCK2, ST6GAL1, CSRP1, UBE2F, HEXIM2, TIMM10, SORBS1, ADAM22, SPINK7, PPA2, SLAMF7, FCN2, GIP, TNFRSF6B, PPME1, AIF1, FCN1, STX8, CHST4, NOTCH3, ASAH2, LDLRAP1, PTPN7, PRTG, CLSTN2, ITGAM, TNFRSF21, PPIH, SDF2L1, MTHFD1, SERPINA3, ARHGEF25, CD164, PTGDS, BPNT1, C1orf116, A1BG, COMMD1, PPA1, ALCAM, VNN2, COQ7, DEFB1, IGFBP1, PGLYRP2, STARD5, RETN, SLAMF6, PZP, CA8, CD59, PFKFB2, APOA2, F2, LGR4, IST1, APOB, NELL2, CNTN4, CILP2, PGM2, ECE1, ATXN3, IGHMBP2, CEL, CTSH, ECM1, CD55, GFRA2, CYTL1, TNFSF8, MDGA1, AFM, C1QTNF6, ROBO1, LRP4, CCS, IL10RA, RPL14, MATN3, CFHR5, GSR, MCL1, TXNDC12, TCN1, SUB1, SMOC2, JUND, TNFRSF12A, CTSD, IQGAP2, DMKN, SPINK8, CCDC50, NADK, PTK7, BAMBI, KLK7, MATN4, BTC, TBCE, ANGPTL2, QPCT, DUT, SEZ6L, CXCL9, IL18BP, CD14, FCER1A, RGMA, TRIM58, CTF1, CLEC1B, DCTD, LGALS8, LSAMP, CD1C, PRSS8, C2orf69, INSR, UROS, TFRC, NUDT2, CD28, ABLIM3, CHAD

Column: 41598_2025_94053_MOESM1_ESM.xlsx-S23-Table_S23_Results_of_Bayesian_colocalization_analysis_of_MR_positive_proteins_in_plasma_proteins_and_Crohn_s_disease-related_arthritis
Genes (118): NID1, POMGNT2, FKBP1B, SNX8, MIF, AP1G2, TGFA, TNR, GATM, SPESP1, SERPINA5, RAB6B, PTPRC, GLIPR1, SEMA7A, OMD, C5, MTR, ISLR2, CTSV, PCBD1, CCL28, MST1, SLAMF1, NADK, SORCS1, C1orf198, ANXA5, CA2, LGALS4, TMEM106B, MGP, CLEC7A, PZP, PDGFRL, MCEE, MMP13, CDH17, CLEC5A, CALB2, SPINK5, CCDC134, RARRES1, AGRN, NUDT1, OSCAR, MGAT1, ICAM4, TNF, RSPO1, C6orf58, PFKM, MZB1, CHMP2B, KHK, PNP, PRSS2, MRC2, CR1, PLAUR, AKR1C4, GALNT3, MFAP4, GPT, SCARF1, DMP1, ECHS1, CALB1, GZMM, FAM171B, BAG3, EVA1C, RNASE3, MIA, ARG1, ACAA1, CALCA, PDLIM1, COL28A1, FOLH1, NPY, CCN2, F2R, ANXA1, CHMP1A, ENPP2, LAMC2, KIAA0319, NCF2, SLA2, HAVCR2, OLR1, ANGPTL1, FUT8, ALDH3B1, FKBP5, SCAMP3, ENTR1, DCXR, ADAM23, C1R, NMRAL1, SDHB, KCNAB2, CRIPTO, MAN2B2, RBKS, SEMA6A, ROBO2, DNAJB6, KLK12, PLG, AMPD3, CSGALNACT2, VCPKMT, NMB, LGALS3BP, LTA

Column: 41598_2025_94053_MOESM1_ESM.xlsx-S24-Table_S24_Results_of_Bayesian_colocalization_analysis_of_MR_positive_proteins_in_plasma_proteins_and_ulcerative_colitis-related_arthritis
Genes (161): EFNA3, FXN, MAP3K3, MCEE, B4GALT6, SPP1, KRT5, LRRFIP1, FCGR3B, TXNDC9, INSL4, C1QA, APOA1, CD302, RNF43, LAG3, PIGR, EBAG9, CDH17, IGSF8, ENTPD5, SFTPA1, CROT, BIN1, MTHFSD, PMM1, RGMA, SAMD9L, HSPB6, SERPINE1, STAMBP, SFTPA2, CCL3, TEF, CRTAC1, SPINK8, NLGN2, NAGK, SLITRK6, EGF, RARRES1, TMEM106A, IL18, GOT1, IMPA1, CTSH, CCL25, ANXA2, GAS6, RPIA, SERPINH1, IFNG, DECR2, GRPEL1, CSTB, PROS1, AOC3, CILP2, RABGAP1L, SERPINE2, GLRX, MMP8, TNFRSF17, ERAP1, CEP152, PTN, PLOD2, CXCL16, PEX14, TNC, CPPED1, EIF5, TNFSF15, CREG1, ITGAV, MAPKAPK2, MYO6, LZTFL1, ADD1, HBQ1, RET, STAT3, ADAM15, SEZ6L, CD164, SYK, MTR, CLC, ROBO2, UMOD, TACSTD2, FETUB, KPNA2, YWHAB, KEL, CCL8, BLMH, CR1, LRRTM4, CRIPTO, ORM1, CCL18, CSF2RB, CPB1, PARD3, TPR, OBP2B, IL12RB1, PNLIPRP2, FAM3B, SERPINB8, LGALS3, GFAP, TDP1, MAPRE1, GNMT, ARRB1, KHK, ERAP2, CRH, CEP112, PPIE, IFNGR1, CSF3, CCL13, TMEM132D, RNF149, FGF23, TREM2, DSG4, AGRN, CLPS, IRF3, KLK3, ANXA1, FOXO1, PBLD, NUDT2, NCR1, NTRK3, SPRED2, FCRL1, TXNDC15, LGALS4, KRT1, SUGP1, ITGB2, NOTCH2, CST1, PSTPIP2, LIFR, SIGLEC14, NRP1, CTSB, UROD, SUB1, VAT1, EXTL1, IL10, TES, ITIH3

Column: 41598_2025_94053_MOESM1_ESM.xlsx-S25-Table_S25_Results_of_Bayesian_colocalization_analysis_of_MR_positive_proteins_in_plasma_proteins_and_multiple_sclerosis-related_arthritis
Genes (207): ADH5, SERPINH1, INSL5, NPL, PPP1R14D, ANXA5, FKBP4, PGLYRP4, CNTN3, GSTO1, LDLRAP1, APMAP, APLP2, CD7, CCDC80, ENAH, PDGFRB, A4GNT, RBPMS2, NPDC1, LDLR, ANGPT2, SUSD2, PCOLCE, PROK2, CFB, PCBD1, TNF, TIMD4, CD160, PLAUR, GALNT5, HSD17B14, PDCD5, MFGE8, PFKFB2, RBP5, PLD3, FOLR2, BTN1A1, UROS, GALNT7, CD84, STAMBPL1, IFNGR2, CLEC12A, DTX3, MATN3, APOF, FAM20A, CHI3L1, QDPR, KLK13, ADAM8, KLRB1, CPQ, UROD, RNASE6, ATF6B, FAM13A, CYB5D2, NAA80, FOXO3, C1orf56, PHLDB1, AMY2A, GP2, DSG4, DYNLL2, CHST9, ATP6V1G2, EHBP1, CLMP, WFDC2, ASL, FKBP1B, HPCAL1, CSGALNACT2, SESTD1, CNTNAP4, FOLH1, IFIT3, ATF6, THOP1, NECTIN2, ITGB7, MTRF1L, CD79B, KRT5, CD58, C1orf116, MGAT1, LTB, CCL17, CSPG4, SERPINF2, MOCS2, GFER, MELTF, DNAJB9, ARHGAP25, RPN1, GLRX, STX8, CPXM2, TNFSF8, EVI5, SELPLG, TMEM190, FGFBP3, FABP1, NAGPA, NUCB1, PRDX5, DNER, HHIP, GALNT13, SGK3, AGER, IL17RA, HABP4, ANTXR1, APOL1, CYB5A, CST6, TYMP, AMY2B, TBCE, FCRL5, VASN, NFKB1, MANF, PSAPL1, FGFBP2, MATN2, TGFBI, PLCG2, GLB1, ENO2, TNR, PTGDS, EIF2B1, STAT3, TMEM106A, DOK2, SERPINB1, ALDH1A1, PRSS22, ZFYVE19, TRIO, NT5C2, ELOA, PGLYRP3, TAPBP, NT5E, CA2, HCLS1, PYGL, COL6A3, RRM1, OGA, KCNAB2, PHACTR2, CA8, PDLIM1, CCL23, CCL14, C1QTNF5, CCL19, SYK, SMPD1, PTPRZ1, AIF1, CRELD1, SPINK7, CEACAM16, DSC2, ERP44, SLC4A1, ERMAP, ALDH3A1, VCAM1, CD83, MCL1, GSTT2B, NCAM2, C4BPB, OSMR, TIGIT, TNFRSF14, DPP4, C1RL, YOD1, MMP13, FUOM, PARP1, MSMB, S100A2, APRT, MITD1, GNRH2, SCARA5, HMBS, ATOX1, IL10RB, RNPEP, GFRAL

Column: 41598_2025_94053_MOESM1_ESM.xlsx-S26-Table_S26_Results_of_Bayesian_colocalization_analysis_of_MR_positive_proteins_in_plasma_proteins_and_psoriatic_arthritis
Genes (186): CCL16, ITPKA, ANGPT2, IL5RA, DCTPP1, GALP, SEMA4D, SEPTIN8, PTPRF, COMMD1, NELL1, RWDD1, CTHRC1, ICAM3, MMP7, PRDX2, POMC, NAPRT, GSTP1, ARRB1, GLO1, ST6GAL1, BPIFA2, DBI, AMBP, MAPKAPK2, DNAJB12, MET, CLEC10A, CTSS, TBCB, GCA, BACH1, YWHAB, TNFAIP3, HDGF, CLSTN3, FOLR1, CRELD1, VEGFA, IL1R2, PCBD1, IL10, TXNDC15, FGF2, G3BP1, PRSS8, C1QTNF5, PDE5A, PRPSAP2, PLAT, CST1, TXNL4B, ELN, ADAMTSL2, FLRT3, CD27, ACOX1, SWAP70, SV2A, LRRC4B, ITIH1, CA12, SKAP1, ACTA2, CSF3, CPNE1, IBSP, F2, CAT, PRAP1, CDH5, FCGR2A, IFNLR1, RIGI, ABL1, HJV, CCDC50, ICOSLG, ITIH5, NIT1, SPARC, ROBO2, APOF, BCAN, BCAM, UROD, FN1, NUB1, CD300LG, DPY30, SPHK1, FCGR2B, KLK3, ATOX1, IFI16, MVD, GALNT13, SF3B4, EPHA10, SESTD1, BOLA1, TXN, AHSP, SEMA7A, APOA2, EDN1, UBLCP1, HSPG2, ADAMTS4, SERPINA5, DNAJC27, GCKR, CXCL13, NTN1, EDIL3, TAGLN2, GFRAL, CALB2, LRRC4C, ATP6V1G2, ERAP2, CLEC14A, ACRBP, APOBEC3G, EFEMP1, CPPED1, RTBDN, TMEM132A, ADGRF5, IL18, CCL19, TMEM132B, PLEKHA1, IL17RD, GOT1, CRH, AFP, HBEGF, THBS2, LRP11, MYBPC2, ITIH3, A4GNT, NOS2, SERPINB1, C1QTNF6, SEC31A, INPP5B, CTSF, HSPB1, MRC1, IL10RB, PZP, NFU1, RARRES1, C1QL1, NRBP1, ICAM5, FGFBP1, SARS2, CPB2, AREG, LCP1, NTM, MPPED2, ESM1, APRT, CLIP2, LMOD1, INSL5, REXO2, LYPD8, WBP2, FOLH1, POR, TFF1, LYPLAL1, GNMT, CSF2, KIRREL2, FOLR2, TNF, VEGFC, TFF2, ACOT13

Column: 41598_2025_94053_MOESM1_ESM.xlsx-S27-Table_S27_Results_of_Bayesian_colocalization_analysis_of_MR_positive_proteins_in_plasma_proteins_and_ankylosing_spondylitis
Genes (181): MUC16, TXNDC9, COLEC10, UBE2L6, PGA4, ADH4, GPIHBP1, KPNA6, IDI2, IL32, DTX3L, UPP1, CXCL16, SHH, PLOD2, CA1, SCGN, SLIT2, CD200, SPINT2, SEPTIN8, NUDCD3, SPINK1, TREML2, CHRD, UGT1A1, PRKG1, RAB44, VMO1, INHBC, FLII, IGFBP1, TNFRSF1A, IL1RAP, ADAM9, SERPINB9, SEZ6L, IGFBP6, HGFAC, CXCL8, JUND, ELOA, NTRK2, ATXN2L, IMMT, CD209, ACOT13, LAMA4, CASP7, POMGNT2, SLC16A1, CSF2, BCL2, NOS3, FABP3, CAMP, TPM4, BMP1, MDH1, ACTA2, CRYGD, GPC5, FKBP2, EPHB4, TEC, TLR1, C1QTNF9, CD28, SCAMP3, CD22, ABO, F11R, TNF, COMMD1, TIMD4, AIF1, F2, DCTD, CLPS, B4GAT1, EHD3, CDKN1A, TNFRSF13B, SORCS1, HBQ1, NFU1, GCKR, CPTP, PDGFRL, MAPRE1, IFNLR1, LMNB1, HADH, FAS, ALDH5A1, EVI5, VAMP8, CD200R1, PRKD2, KLK14, FIS1, SAA4, JAG1, NID2, TFPI2, AGER, KHK, ADGRD1, RNASE3, MRC1, ITPKA, CST7, IL6R, CALCA, RAB21, OCLN, PCSK7, RTN4IP1, MMP10, ALDH6A1, LILRA4, ERAP1, FOLR3, SIRPA, MAPRE2, KLK1, DCTPP1, PLXNC1, IL10, IL17RD, TSPAN8, IL36A, ANGPTL4, FGFR3, MGAT4B, DNAJC27, CHST4, GAPDH, CD300A, ANPEP, TYMP, SIRPB1, CCL15, AMN, REG4, GFER, FCN2, DSC2, RRAS2, FSTL5, NOTCH2, ACE, EFNA1, TXNDC15, PSAP, LGMN, PGF, PMVK, FUCA1, FKBPL, NFKB1, MUSK, PROS1, S100A7, UBE2C, DARS2, HDHD3, SPINT3, XCL1, LBP, CA13, CCL5, SPINK2, APOE, DTYMK, PRDX6, CAMKK1, SNX15, CHRDL2, STX7, MGAT4C

Column: 41598_2025_94053_MOESM1_ESM.xlsx-S28-Table_S28_Results_of_LDSC_analysis_for_significantly_positive_genes; 41598_2025_94053_MOESM1_ESM.xlsx-S28-Unnamed_11
Genes (16): NFKBIE, ATP5IF1, UBLCP1, EVI5, TNFRSF14, CX3CL1, MXRA8, ADAM15, ICAM5, CCDC50, OGA, BTN1A1, IL17RD, F2, CCL19, HDGF

Column: 41598_2025_94053_MOESM1_ESM.xlsx-S30-Table_S30_Results_of_protein-protein_interaction_analysis
Genes (89): CCL19, BCL10, GZMB, APOA2, IL10, IL6R, CBL, PARK7, CCL22, C1QA, ACOT13, FCGR3B, GATM, FKBP4, NOS2, ALDH2, GHR, CHMP1A, ACADVL, BAG3, HLA-DRA, TNF, AIF1, TGFB2, TNFRSF1A, NFKB1, LTB, STX4, CCL21, TNFAIP3, ATXN2L, CD209, IL1R2, PMM1, STAT3, CDKN1A, C5, CD14, FLRT3, SIRPA, TGFA, CCL5, CD58, MET, CEP43, C3, FN1, B4GAT1, PRDX6, SYK, CD48, FDX1, IL18, ITGB7, FCRL3, F2, ERBB3, KIAA0319, CASP10, TBCB, CD200R1, CD79B, EHBP1, CHCHD6, ATOX1, EGF, LMNB1, PDCD1, LSP1, AGER, DPP4, CD160, NCF2, HSPB1, ESM1, CD72, TNFRSF14, FCGR2B, MRC1, CA2, ITGB2, USP8, ECHS1, LTA, ICAM3, EDN1, COQ7, ARG1, TNFRSF4

Column: 41598_2025_94053_MOESM1_ESM.xlsx-S30-Unnamed_1
Genes (93): HSPB1, SORBS1, GHR, SYK, TNFRSF1A, TGFB2, TOR1AIP1, COMMD1, MGP, NFKB1, IMMT, LY75, C4BPA, MET, SERPINH1, GATM, STX8, TNFAIP3, ITGB2, TNFSF8, LSP1, CD58, DOK2, GZMB, ITGB7, TGFA, MFGE8, ROBO1, PRKD2, POMGNT2, FN1, PRDX6, VCAM1, CD59, LMNB1, CCL22, FOLH1, CFB, HIBCH, RNASET2, DBI, LTA, MST1, PGF, TXNDC12, IL10, IL1R2, SIRPA, ST13, CCL5, ECHS1, TNFRSF14, KLKB1, TNF, YWHAB, FCGR2B, EHD3, ERBB3, IL6R, KIAA0319, EGF, USP8, GNMT, FKBPL, NOS2, CCS, CD79B, G3BP1, TYMP, MAPKAPK2, SLC16A1, TBCE, POR, SEMA4D, DNAJB6, TNFSF14, SLAMF6, IL18, C1QA, CRIPTO, MRC1, ICAM3, F2, CCL21, C5, TAPBP, PDCD1, LTB, STAT3, PPID, TNFRSF4, MITD1, TPI1

Column: 41598_2025_94053_MOESM1_ESM.xlsx-S32-Unnamed_8; 41598_2025_94053_MOESM1_ESM.xlsx-S34-Table_S34_Results_of_molecular_docking
Genes (16): CX3CL1, ADAM15, EVI5, HDGF, MXRA8, BTN1A1, IL17RD, NFKBIE, TNFRSF14, F2, GPT, CCDC50, ICAM5, UBLCP1, FCGR3A, CCL19
